Paper: PMC6000009
Source: Rummagene, which extracts columns of genes from supplementary tables. Genes are given as human symbols even where the study used another organism, and not in the table's order.

Column: zgfazz-18-3-138.nxml--Types
Caption: 得到的MS/MS数据进行NCBI-Human数据库搜索，提取、确定出尿液样本中包含的所有蛋白质。实验中通过align数据分析软件设定蛋白质肽段数≥2个肽段、蛋白质上调比率＞4倍条件，于NSCLC患者尿液蛋白质中筛查出LRG1（25/30）、CA1（18/30）、PTGDS（23/30）、CD14（20/30）、ERLIN2（21/30）、ACTG1（21/30）6种明显上调蛋白质。同样，设定蛋白质肽段数≥2个肽段、蛋白质下调比率＞4倍条件，于所有NSCLC患者尿液蛋白质中筛查出VPS4B（22/30）、IST1（23/30）、GNAI1（23/30）、UBB（20/30）、YWHAZ（18/30）5种明显下调蛋白质。最后，应用SPSS 20.0软件分别对上调蛋白质、下调蛋白质的敏感度和特异度进行ROC曲线图分析，发现上调蛋白LRG1、CA1（图 3，表 1）、下调蛋白VPS4B、YWHAZ（图 4，**表 2**  下调蛋白质ROC曲线下面积Area under ROC curve of down-regulating proteinsVPS4BYWHAZGNAI1IST1UBB
Genes (5): GNAI1 IST1 UBB VPS4B YWHAZ
